Paper: PMC9063329 (part 4 of 5)
Gene lists read by software from the paper's tables and supplementary files (Rummagene). Names were converted to human gene symbols, whatever the organism studied; row order is not kept.

Column: 12864_2022_8525_MOESM3_ESM.xlsx-D56VSE17-Unnamed_19
Caption: for RNA sequencing after rRNA-depletion and RNase R treatment. For RNA-seq, a total of 1,**3**  Additional file 3: Table S3. The differentially expressed circRNAs
Genes (1561): KRR1, FGD3, HERC4, STK16, TNRC6A, TAMM41, MINDY3, ASIC1, NKAIN4, TCP1, ATP11B, INTS7, COL19A1, PDSS2, LPP, SMG6, FOXK2, MEF2C, TTBK1, IL1RAPL1, ELOVL5, PITPNB, STK40, SLC2A13, DCAF5, TNKS, EGF, CRIM1, DOCK10, NR2C2, FLNB, NALCN, CTNND2, ZNF608, CHCHD7, BTBD6, ADARB1, RAPGEF5, PDGFC, SNX25, ARHGAP31, MIPOL1, CTNNA1, EPB41L3, NF2, TBC1D5, DACH1, GALNT2, ITGA9, ADCY9, PDS5B, DCN, TAOK3, HMCN1, TMEM214, NKD1, DENND5A, EXOC4, DPH6, FAR2, NADK, TTC28, ZBTB7A, NNT, NARS2, ZNHIT6, CFAP61, ADGRB1, CNOT4, TTYH3, FARS2, SLC10A7, BRINP1, SLC12A2, MYCBP2, SRGAP1, ADAMTS5, MARK1, TULP4, NAV2, PPP4R1, ARHGAP10, ARL3, MNS1, VPS35L, PLA2G4A, RLF, RSBN1L, WNK2, RFC5, ANTXR1, STXBP5L, MARCHF5, VWA8, CLASP2, PTPN21, DIS3L2, MTSS1, ROBO1, PCSK2, PACRG, DLGAP2, SETBP1, FDFT1, SP3, PRKAG2, ADK, B4GALT4, SORT1, LARS2, TOX, NISCH, SDK1, LAPTM4B, IFNGR1, EP300, INPP4A, MTA1, SLC6A6, MGAT4A, BMS1, QTMAN, CADPS2, MFSD6, AZIN1, SYT17, FGGY, KREMEN1, EPC1, ADGRL3, TP63, HIBADH, RNF150, FAM53A, WWP2, ATM, COQ6, CREB5, GBF1, NECTIN3, MTCL2, CDCA3, MNT, STK11, KCNC2, APPL1, EEF1A1, CSNK1G1, PXDNL, TMCC1, KIRREL3, MYMK, DGCR2, ASXL2, EPB41L1, PEAK1, RUNX1T1, UVRAG, ESRRB, NR3C1, BIRC6, PTPRA, ZNF292, SIPA1L2, CHODL, PKNOX1, PDE5A, MARCHF6, SPICE1, NIBAN1, CWF19L2, LCMT2, NCOA1, CYRIB, CASK, DOCK9, IGF1R, PM20D2, ADNP, UBE2D2, PLEKHM3, REV3L, GTF2H1, NBAS, CCND2, ERGIC1, GRM7, DAPK1, TASP1, R3HDM1, PCNT, DAB2IP, YTHDF3, NAA35, NPTX2, PPFIBP2, MARCHF8, TRIM36, FBXW4, TTC7B, CLIP2, MAPK1, ABCD4, KCNQ1, GADD45A, SEMA3D, TIGAR, MYH9, PLCXD1, SLC44A1, SLMAP, POLDIP3, AP3B1, UBR5, FRAS1, MEGF10, USP13, TAX1BP1, FKBP4, TTLL5, RAB2A, TBC1D8, MAP3K5, CTNNA3, YBX3, CSTF3, GRM8, EFCC1, USP6NL, RAB30, SEC24D, AMBRA1, CUEDC1, MTFR1, ARRDC4, MOB2, STS, CARMIL1, DENND3, TLK1, ARHGEF10, GBE1, TRIM63, SLC12A9, ITSN1, NAALADL2, DCLRE1C, APP, KIRREL1, SPRED2, PDIA5, BABAM2, LDAH, SEPTIN11, GATAD2A, MANF, FBXW8, FANCB, DAPP1, BRAF, KITLG, WNK1, KIZ, ZFAT, GABRB2, STK39, EBF3, LDB2, FAM135A, SIL1, LARGE1, FNBP1L, CCDC171, MMAA, HPS3, ERO1A, VPS13C, KLHL29, RBM33, PDE4D, NOTCH1, MAMLD1, PTPRT, CHD2, CAB39L, RB1, TFDP2, RNF220, ANKIB1, PLCD3, ADCY2, PKM, CDK19, ST6GALNAC3, SLC7A6, TNPO3, RSPO2, PHLDB1, ADAM17, MIDN, CBFB, ARVCF, INTS9, UBA3, CHD7, POLR2B, STAG1, SPEN, ORC5, SETD2, TEX10, NUBPL, SOX6, CCNB2, SOX5, CCSER2, C2CD2, PTK2, SPSB1, ARHGAP5, ACSS3, CIB2, DYM, ST6GAL2, SUPT20H, KDM4C, OSBPL5, TRAPPC9, RNGTT, RARB, CHID1, PDLIM5, CLEC19A, ZNF462, ERI3, MTMR9, EYA1, PHLDB2, WDPCP, ACTN2, KHDRBS3, ST7, DHX15, ASAP2, GALNT18, FNIP1, RABGAP1L, INTS1, MTMR3, TAF3, ULK1, CUL2, GLI3, MGRN1, CBLB, PPM1A, KATNA1, LSAMP, EYA4, PIGQ, EXOC5, ITPR1, RCOR3, TRAK2, JAZF1, VMP1, CYP39A1, USP25, ZNF385B, CEP57, EPHA3, CFAP418, NAF1, MBOAT2, SEC31A, UPF2, RPL3, LRRC28, ELP3, TRPS1, BCAT1, DHX30, SOS1, NPTN, PIP5K1B, MAML3, FRY, DENND1A, DENND4C, QKI, SMYD1, MYO5A, FAM169A, NEO1, RNF130, PPP3CB, AGPAT3, VAT1L, ELF2, RBFOX2, BMI1, PPM1B, TNPO1, POU2F1, LDLRAD3, HTR4, EFR3A, ADAM10, MYOM2, PDGFA, POC1B, NAMPT, KIF2A, MED13, TRIO, GDE1, SLCO5A1, REEP3, TMEM266, EPB41L4A, AKR1B1, NSMAF, ADAM12, AGO1, TNRC6C, YPEL2, FMNL2, CDK13, TNNT3, NRP2, UNC45B, PDZD8, PSMC3, DACH2, MYBPC3, LAMA2, APPBP2, WWC2, CDYL2, ATF2, TINAG, NOTCH2, TRA2B, SNTG1, PARD3B, PKHD1, RAPGEF3, NPHP3, CLOCK, FBXL4, PHKB, PALLD, SCAMP1, PKD1, ARHGAP26, TOMM34, GALNT17, CPQ, MTBP, MARK3, ZNF423, CEP85L, TJP1, FANCM, KLHL3, INTS8, RINT1, PTPRS, SBF1, SF3A3, PRRG1, PIAS1, SLC8A3, URB1, SLC4A11, MMP16, ZNF827, CDC73, MPPED1, E4F1, THOC1, CLASP1, EVL, PTEN, PIBF1, GAB1, GYG1, MICU3, FNDC1, SGCG, CERT1, QRICH1, XPR1, ALDH1L2, FOCAD, BNC2, FBXL17, ECRG4, LRPPRC, TSPAN9, PHACTR2, EPB41, ADNP2, SMARCB1, PEX14, SESTD1, GLCCI1, PPP3CA, UTRN, SYNCRIP, PLXNA1, MCTP1, MAPKAPK3, ACVR2B, TMEM245, STX18, RXRA, RPS6KA5, VPS13D, VPS13A, NUTF2, VPS8, FBXW5, TKT, RABGAP1, GPHN, PTAR1, ZHX3, PPP1R21, CEP350, UST, SAXO6, PLEKHM1, GCH1, DSTYK, TUSC3, RGL1, NHS, FBN2, MPRIP, GPRC5B, LBR, B4GALNT3, EEA1, ADCY5, RPL6, MRPL3, ARFGAP3, RAE1, SORCS1, EPHB2, ADPRHL1, TGFBR3, SUGCT, COG6, CTDSPL2, TESK2, HERC1, WWC3, INTS13, SLC36A4, ACACA, MAST2, AP3S2, HCFC2, COBLL1, RIPOR1, NADK2, CDH7, PRKCQ, CCDC91, DPYD, NSD1, ERC1, ARNT2, PRIM2, PSPC1, GAN, PGM5, LRP5, DMRT1, MEF2A, MAMDC2, SVIL, ACTA1, LRP6, SETD3, MSH3, LPAR1, AFF1, IFNGR2, NRG1, RNF111, DYSF, GARNL3, SVEP1, AKT3, MAD1L1, NCKAP1, HBS1L, SPOP, GPX3, SRBD1, MMUT, MTIF2, TNS1, IDE, WDR43, RPL7A, CNNM2, RALGAPB, SENP2, WWOX, NOVA1, ATP2B2, TNFRSF19, AQR, QTGAL, DOCK11, DMTF1, LEMD3, MKNK2, RTRAF, ARSB, SPATA20, MLIP, PUM1, TOMM70, YWHAQ, RGS20, GPATCH8, PRKD1, FOXP1, PLXNA2, ABI3BP, NFATC2, TEAD4, VEGFC, SELENOI, SH3KBP1, AP1G1, PTPRM, ADGRL2, TXNDC11, MAN2A1, ENOX2, ATAD2B, CYFIP1, STAU1, KLHL15, PRKAR1B, HABP4, GALNS, FBXO32, SAMD4A, ERP44, LAMP2, BEND5, PXYLP1, CHM, MPDZ, NPM1, INPP5B, GXYLT1, MCC, RBM20, ZDHHC14, BZW2, PHF3, DEPTOR, ARB2A, MLLT10, ANK1, ANKRD44, PIK3C2A, SUCLG2, GPALPP1, STRBP, SLC4A4, COP1, PHTF2, GMPR, HEG1, AGFG1, PDE7B, UNC13B, EIF2B3, PSME4, TTLL7, PIEZO1, NHLRC3, MLXIP, PARD6G, PPP2R2C, RAPGEF1, FAM13B, PTPN13, PPP1R16B, USP7, PAN3, CSNK1A1, CTR9, INTS4, EFL1, VASH2, EPAS1, UFL1, NTRK2, POT1, DOCK4, RYK, TOPBP1, EXOC2, TTC7A, TGFBRAP1, NAPRT, LYST, ESRRG, GRAMD1B, ANKRD12, LRBA, PPP2R3A, MBNL3, USP15, ERICH1, PTGFRN, NAXD, SMARCA2, RNF38, GRAMD2B, RAB3GAP2, KDM3B, TBC1D4, BAZ2B, CRHR2, TET1, AUH, EPB41L2, PPFIBP1, AKAP1, POLR3E, ALKBH8, TRIP12, NUP85, PTBP1, SLCO4A1, DGKH, RBKS, RPAP1, ANOS1, KPNA1, SIK3, ENTREP2, RFTN1, SBF2, MAP4K4, SPPL2A, HHIP, ASPSCR1, MDGA1, FLVCR2, DTX2, ACTR8, TCF12, ASPH, MYL1, PPM1H, VLDLR, NDFIP2, HHAT, JPT1, KDM2B, LRIG3, SLC22A16, NAV3, EFNB1, RNF217, ENOX1, GLI2, MYO1D, ARPP21, ADAM33, FSD1L, CACUL1, SEMA6D, PARG, PDLIM7, STK3, CARD19, VCL, SPTLC2, VPS11, JADE1, CDC42BPA, SMARCC1, NCAM1, PTP4A2, CPEB3, MAEA, NID2, KCNQ5, NRP1, PPP6R2, PAPPA, RIF1, ZNF618, METTL24, ANK3, DPP6, TMEM181, PIK3C3, ECHDC1, SLIT3, RELCH, AMPD3, ZFPM2, FCHSD2, MON2, TAOK1, EPHB6, CDKL5, SRGAP3, THSD7B, RNF180, TUBGCP6, RRN3, CELF2, GOLGA4, SPG7, CELSR1, MTHFD1L, MOB1B, FSTL4, ESR1, UBE2E2, FAM171A1, MED24, SLC16A10, ZNF512B, MED27, NRXN1, ETFA, ITGA11, IARS1, LAS1L, EXOC6, CARHSP1, MALT1, MAPK8, OFD1, FBH1, SHOC2, TPM3, ARID1B, RARS2, FGFR2, FGFRL1, MLLT3, AGTPBP1, BCKDHB, CLDND1, LRRC58, RASA2, MRAS, TSPAN5, DISC1, C2CD5, HTRA1, ZZZ3, FNDC3B, MINDY4, SNX10, GALNT1, CTIF, RALGPS2, ARHGAP21, UGP2, MMP24, FARP1, ATP1B3, ARID2, SLC12A4, MYOM3, ZFAND5, GPD2, USP34, MYO9A, CD2AP, DCAF6, HNRNPA3, CRCP, TTC39C, TNRC18, ST8SIA4, AATF, TWSG1, RYR3, TPP2, PODXL2, HADHB, CCDC61, RPL22L1, STIM1, SLC25A21, DDX10, SCAP, CDC5L, TNFRSF1A, ASXL3, SUCO, CEP170, OSBP2, DOT1L, CTTNBP2NL, TXNDC9, DLG5, SLC25A5, IGF2BP3, CASKIN2, GOLM2, TLL1, LNPK, SULF1, BIN1, GRTP1, NUP98, TNIK, TIE1, LTBP2, PKDCC, TSLIG2, EXOC6B, GAK, SEMA6A, ARID4B, PCDH19, DCBLD2, MACF1, AKAP6, LCORL, CCDC77, NFIB, MAP7D1, ATRNL1, PRKAR1A, ZBTB44, FAM13A, LRP12, LMBRD1, KIF26A, XPO6, CHPT1, NR3C2, LCLAT1, PDGFD, REPS1, FILIP1, NTRK3, MYO1E, PWP1, PPP2R3B, ANKRD13A, MYOM1, CRPPA, EIPR1, FNBP1, MIPEP, FMN2, FGF18, RNF13, ATP5F1C, RALGAPA1, SFMBT2, KLHL5, ATRN, MSRB3, ANK2, OBSL1, FANCD2, PSMD3, STK24, SLC45A4, AEBP2, GNAI2, FHOD3, ARHGEF26, LMO7, XPO1, ATF6, FBXW11, TEAD1, SMARCD3, ADAMTS9, MYO16, HOOK3, HOMER1, MED12L, ADAM19, ANKRD17, YBX1, ADAMTS20, NSD2, GLG1, VAC14, ADAMTS19, TGFBR2, DIP2C, MAP4K5, SLIT2, TENT4A, POLR1E, COG3, SNTB1, TNS3, ZNF236, TRMT1L, PCDH17, SDK2, RHOBTB1, GATB, CHRNG, ITGB8, IQSEC1, LITAF, MAP3K4, CERS6, DGKB, NBEAL2, RECK, ATRX, ITGA3, ENG, GAMT, UBP1, RBMS1, PAM, SKAP2, KIAA1217, IGFBP3, CABIN1, AP5M1, CASP6, ANKRD13C, MIB1, PTPRG, JMJD1C, GAS2, MAP3K20, PREX2, HMBOX1, NF1, WDR48, PRR5, P3H2, TMTC2, ATXN10, MBOAT1, INSC, SBNO2, ILF2, URB2, NPAS3, SPR, CDH13, TAF1B, MCM3, BTRC, KCTD5, SLC22A23, EPN2, PTBP2, FOLH1, GATM, RPH3AL, DST, MAP4K3, DTNA, SLC49A4, GLYR1, FREM2, DENND1B, CDC14A, SERBP1, BTBD9, ARMH3, COL15A1, MAPK15, DENND5B, KATNBL1, CDIN1, GDPD5, ZEB1, AASS, SASH1, KATNIP, MAPKAP1, SPTB, RHOA, ETS1, DDHD1, UTP20, LTBP1, MNAT1, SLC35B3, UHRF2, SNTG2, ITPK1, CCNT2, SCUBE2, MYO9B, EPHA5, OIT3, BCAS3, HSD17B12, COQ8A, RBPMS2, FER, CARNMT1, ZNF592, TBC1D23, SDHB, CPSF6, TPR, JADE3, FRMD4B, SLCO3A1, HDAC2, RB1CC1, YAP1, KAT6B, AMACR, PTDSS2, CTBP1, SUFU, ZDHHC3, OGFOD3, VPS50, TIPARP, EBF2, ANKFY1, WWP1, TAB2, TRRAP, PCMT1, RAP1GDS1, JADE2, LUC7L2, CNOT1, ADGRA3, PLOD2, ABHD12, NME7, DMD, SH3RF1, PLPPR5, SEMA5A, ZNF704, RIMBP2, PKN2, TPPP, THRA, MAPRE1, CSE1L, AP2M1, TMTC1, CREM, IQGAP1, AMOTL1, CERK, EIF4G2, ZCCHC14, GALNT16, PUM2, WDR70, ZCCHC2, KLHDC2, C6orf62, PPP4R3A, ANO1, SH3RF3, MELK, ETV1, PFKFB2, XYLT1, PHLPP1, TMEM201, MKLN1, PPHLN1, MADD, PRDM16, FGD5, HECA, BMPR1B, STAU2, MYBPC1, PRKD3, GPATCH1, TSPAN14, JAKMIP1, SDC2, MYO7A, EXT1, COBL, LUZP2, PLCB4, STXBP5, CELF1, HDAC4, ENPP1, PXDC1, SCAPER, APBB2, HDAC9, PLCL1, FOXK1, OTUD7B, ALG12, LPCAT1, SNX4, ITGA6, NRBP1, USP24, PDZRN3, ADCY8, PWWP2B, ALDH1A2, PIKFYVE, PHF14, NEGR1, CTPS2, ROCK2, ECE1, ERGIC2, B3GALNT2, DHX38, INPP5A, AFTPH, SIM2, RSRC1, HECTD1, ITPR3, ABCB7, UBE3D, PACS2, PCNX1, TMEM94, ANGPT2, SENP6, UBE2K, PRDM11, FAT3, MAP2K1, FAM185A, GPSM1, MED13L, NELFCD, BMPR2, WRAP73, EEPD1, BMP2K, PLPP1, MYO1B, CAP2, KLHL13, COL14A1, MICU1, PNPLA7, KCNN2, NR2F2, AP1S2, ATG5, LAMC1, CSNK2A2, NR2F1, CREBBP, PGBD5, ERBIN, CTNNBL1, RAF1, RBM6, POLD3, FOXO3, FAF1, NCOA5, ABTB3, ELMO1, PCGF5, TEX14, MAN1A1, WAPL, FBXW7, KHDC4, RASA3, SIK2, TANGO2, GIGYF2, SEMA3B, GSTK1, RORA, PGM2L1, HMGB3, CACNA1C, BCLAF1, TOLLIP, INPP4B, EYA3, LSP1, SLC4A7, ST3GAL3, CDC123, SLC25A3, POLR2E, COL20A1, NOL10, ME3, PCCB, WDR11, PTPRD, AFAP1, MAP3K13, SERINC5, MAP2K4, LARP4B, SOS2, TANC1, ATP10D, NFATC1, NHSL1, ERCC6, CHN1, AKT1, EBF1, TRAK1, LRP3, DCX, ASCC3, SPARC, SLC9A7, SLC39A11, ADAMTS17, DCUN1D2, PDE10A, ZNF536, STK4, CADM1, ITSN2, TENM3, EGFL6, UXS1, CEP85, SPPL3, TTC1, LHX1, ABI2, RSPO3, ADGRA1, MED12, ARHGAP28, RFX3, MARCHF7, SAMTOR, DPY19L4, POPDC1, MOSPD2, ARMC8, LRCH1, RIC1, ROS1, COG5, ARNT, SCRIB, ERBB4, PKP4, NDUFA10, STT3B, AGRN, NOC2L, IMMP1L, DOCK1, NFKBIA, AUTS2, SPAG9, UBAC2, SGCD, MYO18B, PEPD, PHF20, ABCC8, CUL1, SORCS2, TMEM131L, MTMR4, BEND7, CAMTA1, ZNF385D, OXSR1, CHCHD6, TOP1MT, PHF20L1, RPTOR, ADD3, RBMS3, CPEB4, TASOR, FBN1, TMEM132C, DEPDC5, HSPG2, PARVB, PBX1, INVS, RSBN1, SREBF2, TRA2A, ZFHX3, DUSP7, GXYLT2, TUBGCP2, MVB12B, RIMS1, ZBTB46, ARHGEF7, FAM120A, CDK14, MYO18A, PLXNA4, KIF23, GPATCH2, NEK7, SH3PXD2A, SNX13, FGFR3, DGKI, KMT2E, FOXN3, SLC23A2, MCTP2, SH2D4B, TBCK, POGLUT2, GRIP2, CDKAL1, MBD5, ARHGAP12, NCKIPSD, SLC9A9, EPHB1, C2CD2L, POC1A, NIN, FGF12, TRAF4, SYN2, LIMCH1, DLGAP4, A2ML1, C2CD3, AHCTF1, MPPED2, FKBP8, SEPTIN9, LCOR, APBA1, ARHGEF10L, MAD2L1, MPP7, LMBR1, ROR1, SOBP, DTWD2, DENND2C, GALNT10, PPIB, PLXNC1, ARID5B, TLK2, RCAN2, PLEKHG4, B3GLCT, KANSL1, RBFOX1, AMOT, CEP63, COL5A1, RALB, PLEKHA7, RREB1, RIPK2, MRRF, PRKCE, JAG2, XRCC4, HECW1, GALNT7, IFT38, SELENOS, CEP128, ITGB5, CHEK1, JOSD1, HERPUD2, CCT6A, RANBP10, ZC3H3, EDC3, PHIP, BTAF1, BRF1, GOLGB1, POLA1, ADAMTSL3, SLC20A2, IKZF2, BRD1, AGBL1, ABCC5, ACVR2A, NOX4, SERPINH1, LOXHD1, BCR, ERBB3, ABHD17B, TSPOAP1, ZNF516, BANP, IRF2, STARD8, TNNI1, SPG11, SHPRH, FUBP1, MTM1, UGCG, RAB31, COPA, EZH1, FOXP2, UQCC1, CACHD1, FBXO11, STRN, SUPT5H, CAPZB, ZSWIM8, TBC1D14, CACNA2D1, EYA2, PI4KA, GLIS1, GRB10, PRRC1, UBE2G1, NUCLEOLIN, PARD3, TRERF1, SESN1, RASAL2, SEPSECS, GREB1L, AGPS

Column: 12864_2022_8525_MOESM3_ESM.xlsx-D98VSD1-Unnamed_19
Caption: for RNA sequencing after rRNA-depletion and RNase R treatment. For RNA-seq, a total of 1,**3**  Additional file 3: Table S3. The differentially expressed circRNAs
Genes (1494): RECK, RRN3, ABCB10, SGCG, MLXIP, FXR1, FILIP1, NAV3, APP, SNTG1, PXN, TRIM33, MALT1, RIMBP2, EPB41, CASKIN2, BABAM2, TNNI1, RAPGEF3, FANCC, BMPR1B, MSH3, OPHN1, GATM, RAD23B, UBE2E2, RAF1, PHF3, SAMD11, CCT6A, GRM8, VEGFC, MYOM3, MSANTD2, CREB3L2, ADAMTS20, EPHA5, ORC5, CDH13, SPG11, MAST2, ANK3, SEC31A, TMTC1, ENG, RYK, VPS11, RELCH, PXDNL, KANSL1, AUH, EXOC5, GALNT17, TRAPPC9, ERBIN, RNF166, ADAMTS19, AATF, SRBD1, UST, PALM2AKAP2, WSB1, COBLL1, ABI2, LAPTM4B, CCDC50, TMEM94, PSME4, GRAMD1B, EPC2, NUB1, TNPO1, TAOK1, SLC9A7, CCND2, GSK3B, ERBB3, BAZ2B, CHD7, ZNF423, RMC1, WWC3, SDK2, GDE1, MBD5, TUBGCP6, FANCB, GAB1, HS2ST1, EXOC4, ANKRD10, DCAF5, PGBD5, SLCO5A1, SASH1, AFF1, SULF2, PRDM11, ITGA3, ATP1B3, USP28, NECTIN3, PEX14, NEO1, ABR, AGO1, ATE1, GATB, HMBOX1, ETF1, KIF26A, MAST4, DLG5, RNPS1, MTMR3, WAC, CASP6, MPDZ, ARHGEF10, NPAS3, ERCC8, LDB2, IDE, STK24, ERP44, TET1, INTS7, RGL1, MYOZ2, VASH2, ZNF236, ZNF292, MARK3, INPP5A, INTS6, ARHGAP10, EFNB1, CEP350, PTGES3, MTM1, ROR1, PLCL1, MGRN1, GORASP2, ATP10D, MICALL1, COL5A1, GART, SETD2, GOLGA3, TSPAN9, EXT1, ERO1A, HDAC2, ADGRA1, ACTA1, EIF4G2, ZDHHC14, SLC44A1, CEP85L, CHID1, PLA2R1, HSPG2, CYRIB, NCBP1, HYCC1, AGL, MFSD6, EYA1, SNX4, CNOT4, GBE1, ADAMTS17, ARFGAP3, SLC9A9, BTAF1, EEPD1, LRP12, USP7, PHF20L1, KDM3B, PTPRT, RUNX1T1, FRAS1, MCM3, NCOR2, C1orf21, KHDRBS1, ZFHX3, VPS8, ARMC8, SCAMP1, INPP5B, FOXN3, TMEM260, PHLDB2, PLPP1, CYP46A1, MARCHF8, DLGAP2, DLGAP4, CARS2, CD2AP, CAMK4, IGF2BP3, TMTC2, TXNDC9, SLMAP, ST8SIA6, PDIA5, PLOD2, STS, EYA2, CABLES2, CGNL1, SOX6, REXO5, YWHAE, CCNY, RCN1, MMP16, MED13L, CCDC171, ERLEC1, CPEB3, FNIP1, SH3PXD2A, NF1, TPM3, CDC42SE2, VPS13C, BEND7, RAPGEF2, ARHGEF10L, RPL11, RARS2, CTDSPL2, POLDIP3, LMBR1, MKLN1, BRD1, MICU3, HSD17B7, CSNK1A1, LOXL2, PREX2, PRRC1, LRRC2, SMARCA2, TMEM63A, ITSN2, PHLPP1, CARHSP1, MED23, TWF1, SLC6A6, CERK, PSPC1, NALCN, ZDHHC20, PODXL2, CCDC91, SLCO3A1, NBEAL1, MLLT3, RHOBTB1, VAC14, KCNC2, PHTF2, RRAGD, CTR9, CEP57, DOK5, RPTOR, TNKS, ZDHHC3, CDYL2, BRCA2, EBF2, FAM53A, EPHA3, TPCN1, PCMTD1, INTS4, TMEM132C, MANF, MEGF10, JPT1, SMARCAD1, KLHL13, FBXO32, HABP4, CCDC80, USP15, TRPC1, PRKCQ, PRKCD, NPHP3, PHKB, LARGE1, ITGA9, FAF1, DENND4C, SLCO2B1, NBAS, PPM1A, STAG1, BIRC6, ATRN, WWOX, MACF1, TTC7B, SBF1, TNRC6A, SHOC2, ERGIC2, TGFBR2, POGLUT2, ABCC8, CLIP4, MSH4, MAGI1, BMS1, MANBA, ARHGAP21, ZPR1, SLC4A11, CDH7, ARVCF, ATF2, MNT, PXYLP1, ETV1, SZT2, MCF2, GLCCI1, RPL26, PGM5, TTLL5, NAA35, GLI2, SLC39A10, PTPN13, CTNNBL1, RPRD1B, ANO1, DERA, HIBADH, SETD3, POC1A, MED24, JOSD1, PIGQ, SLC8A3, YPEL2, MTHFD1L, PLXNC1, QTMAN, YWHAQ, FGF12, ARID5B, CAMK1D, PUM2, HGF, IQSEC1, ZFPM2, UBP1, PKHD1, FOXO3, SH2D4B, MAPKAP1, LSG1, PIBF1, ADARB1, ASPH, MARCHF6, UXS1, MYEF2, AFAP1, MADD, RASA3, SREBF2, ZFAND5, STK4, CARNMT1, TIGAR, PTPRF, MAP3K5, TOLLIP, LDLRAD3, VEZT, FAM171A1, SCAPER, CAMK2G, COP1, PPM1H, EYA4, EML4, HECW1, SLC7A6, YTHDF3, SPPL3, ELP1, MPZL1, CARMIL1, VPS50, RINT1, NR2F6, PWWP2B, USP13, GREB1L, SVEP1, GSTK1, RBM33, CHN2, PI4KA, FSTL4, PPFIBP2, POLA1, EPHB2, FGD3, PARG, SLC36A4, MYOCD, SACS, INTS1, ITGA8, HHIP, AKT3, COPA, NCAPH, PLCB4, INPP4A, RALGPS2, TJP1, TCF20, NPAT, NUP210, BTBD9, NARS2, PARD3, ZNF592, ARHGEF26, TEAD1, WAPL, ACOT7, RSL24D1, NEGR1, ARNT2, PPP2R5C, CADM1, MITF, TENM3, PLEKHG4, ABCC5, AGPAT5, TBCE, EHMT1, NEK6, NEMF, DPF3, PTDSS2, DAB2IP, EDC4, CACNA2D2, PPP6R2, LCORL, CDK19, ARID2, BTBD6, ARHGAP26, ATP11B, SEMA6D, SYNE2, MNAT1, ADK, VPS13D, STARD3NL, MYO16, RPS26, PDS5B, THSD7B, PHACTR2, ITPR1, NR3C2, PRIM2, MAEA, APBA1, RARB, C2CD5, MYBPC1, GMPR, RNF220, ZBTB46, NHLRC3, BIN1, PLXNA4, CRHR2, GRM7, DACH1, TAB2, NF2, LEMD3, MPRIP, ADAM17, WRNIP1, BRAF, NT5DC3, SLC23A2, KLHL5, PM20D2, GPN3, PPP1CB, PLEKHA5, SBF2, BRF1, FLVCR2, PLEKHA7, FEZ1, GDPD5, AP1S2, GNAI2, WNK1, ABLIM2, RFC1, GARNL3, KIRREL3, DCBLD2, PTK2, EPC1, MBOAT2, VWA8, LIMCH1, NFATC2, PIP5K1B, TRPC4AP, SH3KBP1, MVB12B, GRB10, MCM3AP, CACNA1C, HYCC2, FGF18, CHRNG, NIPSNAP2, PIAS1, LITAF, SMG6, RBMS3, MYO9A, ME3, DMTF1, FREM2, PPHLN1, SCAP, HERC3, AGFG1, CHCHD6, RALB, ANK1, GTF2IRD1, CDKL5, HMGB3, GBF1, MAOA, VWF, BZW2, UBE2G1, NADK2, INSC, CHM, TPST1, KARS1, EYA3, STX18, DYSF, SMOX, CUL2, EXOSC10, RCAN2, LAMA2, RTRAF, ROBO1, MAP4K3, USP6NL, CHEK1, SEMA5A, CCNL1, FARP1, AZIN1, SLC22A23, SUPT5H, DENND1A, KITLG, SPICE1, GLG1, EGF, MKNK2, ZNF385D, FBH1, SLC10A7, ATM, SSBP2, AGO4, TBC1D8B, KIF14, PTBP2, IGF1R, RCOR3, SMC6, MOB2, PHLDB1, PFKFB4, KLHL29, DENND5A, FSD1L, PLA2G4A, FCHSD2, GPC6, SH3RF3, SEMA6A, SMARCC1, ZNF362, ETFA, TPP2, MAN1A1, ILF2, PPP3CA, ENOX1, HAGH, SLC16A10, USP34, VMP1, CEP85, CDK10, MAML3, PTPN2, SKAP2, MIPOL1, ARHGAP25, ZBTB16, PAN3, APPL1, MTR, HACD1, CEP128, TNS3, ST3GAL3, GPALPP1, ARNT, SCN4A, TASP1, HSD17B12, FKBP4, ACVR2A, XPO1, FNDC3B, GNAS, SVIL, PARVB, GRTP1, ILRUN, EBF3, DHX30, SNX30, FAM185A, ASH1L, EPB41L1, CAPZB, ZCCHC14, CPSF6, SDCCAG8, QTGAL, KMT2E, STEEP1, CRIM1, SUPT20H, RPL36, CRTAP, ITSN1, MBNL1, SCRIB, SAMTOR, NRXN1, DIP2C, COQ8A, NAV2, PBRM1, GAS2, DGKB, CROT, UPF2, CSNK1G1, MGAT4A, SEPTIN11, ZNF462, CTNNA1, SYT17, CABIN1, PCYT2, SPTLC2, SPOP, RBPMS2, TNS1, ACAD11, NFAT5, ADAMTSL3, EZH2, NUDT14, GALNT7, MPPED1, RAPGEF1, RYR2, LRIG1, FARS2, MTA3, LAMP1, MYO9B, PTPRD, MOSPD2, NOX4, KIF27, FOXP2, FBXW11, CTDSPL, SIL1, EFCC1, TKT, NCK2, AP3B1, TUBGCP2, SGK3, THRA, NUP98, PDGFA, MYO1E, SLC7A2, PKDCC, SESN2, REV3L, UBE2V2, SNX7, SPRED2, HERPUD2, RAPGEF5, E4F1, MAP4K5, ADCY5, HDAC4, PAPPA, ATF7IP, ITGA1, OGT, MINDY4, CACNA2D1, AP2M1, RALY, ARB2A, PPP2R3A, TSPAN14, PRDM5, AR, GABRB2, SETDB1, TRA2B, HSPD1, SORT1, MAP2K4, COL20A1, DNAJC1, VPS35L, RNF38, PRELID1, RB1CC1, A2ML1, CCDC25, NFYC, DYM, GADD45A, ITGB5, ARPP21, ALKBH8, DIS3L2, ZNHIT6, PIK3C3, SERINC5, PLPPR5, SPG7, ZDHHC13, UBE3D, EAF1, GPHN, IFT140, PPP4R1, C2CD2L, LTBP1, TNRC6C, SLC66A2, DCLRE1C, HDAC10, IL1RAPL1, SPEN, SULF1, TTC1, RBFOX2, PTPRS, TFDP2, PTPRM, ESRRG, COL15A1, SLC2A13, KIF1B, FER, PBX1, PLS3, NR2C1, NCOA1, SPR, PALLD, TRPS1, ADAM10, KIF16B, RAB2A, APBB2, RIF1, FAM168A, SIK3, SSH2, STX1A, LHX1, ARFGEF1, BMPR1A, JADE3, TESK2, SEC24A, UNC45B, PHF20, OXSR1, OSBP2, LRP6, STAT3, ADAMTS9, FUBP1, SEC24D, FAM120A, MCC, SHPRH, FAT3, AMOT, SLC49A4, EIF2B3, USP3, TRIO, KLHDC2, SDK1, GUCY1A2, TBC1D14, SESTD1, KIF23, CLASP2, PLXNA2, WDR81, FGFR3, FNBP1, TMEM209, WDR11, MAP3K20, LRP5, SPARC, NCALD, FNDC3A, SNTB1, CHODL, CACUL1, SWAP70, PDE10A, RB1, SLC35B3, BCL2L13, XPO4, WNK2, FAR2, STARD8, ESRRB, RSL1D1, RBFOX1, TTLL4, ZNF385B, GTF2F2, IMMT, WDSUB1, TJAP1, PRKN, PLXNA1, FBXW4, LCMT2, HNRNPA3, WDR43, TNRC18, ADGRB1, ANKRD12, ILKAP, PDZRN3, IST1, NCKIPSD, LARP4B, DEPTOR, FGFR1, ULK1, SOS2, AQR, SYPL2, SEC16B, LMBRD1, BCLAF1, CSTF3, LNPK, BRD2, SLC45A4, TBP, ERBB4, CTBP1, EXOC6B, MCU, DHX57, IQGAP1, MARCHF5, LMF1, RAP1GDS1, PIEZO1, CLASP1, MTIF2, EPB41L2, BAP1, RFC3, LUC7L2, ASXL2, KTN1, FRMD4B, POU2F1, RMND1, PDGFC, PTEN, FGFR2, PTPN21, NRP2, SLC20A2, MBOAT1, ABCC4, SIPA1L2, PKD1, MOGAT1, SLC25A21, HBS1L, ZNF536, PDE8A, UBE2K, FBXW5, ANK2, LSM14A, DHX15, CDC14A, BNC2, PSD3, TMOD3, BCAS3, ERCC6, LPP, BTRC, MLLT10, ATRNL1, MIER2, PPP2R2C, FDX1, PPIL2, TRPC6, MBNL3, BRD8, ADCY2, GLI3, QKI, FGGY, USP54, ADPRHL1, INVS, HTRA1, PPFIBP1, CSNK2A2, LRRC28, TSPOAP1, DGKH, REV1, PABPC4, CELF2, UGGT1, FRY, KIAA1217, MANEA, PACRG, PXDC1, AP3S1, MYO18B, ANKRD44, GALNT18, EPB41L3, ZCCHC2, MYO18A, JMJD1C, TNNT3, RNF111, HMGXB3, JAZF1, GRID1, AKAP6, TWSG1, DMRT1, TBC1D5, UBR1, NFIB, WDR37, SF3A3, ZC3H3, MICU1, ATF6, SEMA3B, ARID1B, KREMEN1, PTAR1, CDK13, CARD19, BCKDHB, AMBRA1, AMOTL1, LYN, AGBL1, FBXW8, ITGA11, TUT4, CDC5L, CDCA3, FGD5, TANGO2, RBMS1, PLXDC2, TMEM161B, CEP170, B4GALNT3, LMO7, TAOK3, DENND2A, CELSR1, ACTN2, YBX3, MIDN, KCNQ5, SMARCD3, HDAC9, KDM4C, TCP11L2, AUTS2, NIBAN1, PKM, MELK, DDX10, CERS6, HECTD1, MARK1, PPIB, RABGAP1L, PTPRE, DMAP1, NAXD, RGS20, NR2C2, ACSL1, SLC25A3, CRPPA, VAT1L, ABCA1, ZFAND3, PDGFD, ATXN10, TMEM131, MYSM1, USP25, ESR1, FBXL17, ECPAS, RSBN1, EFL1, CAMTA1, ROS1, DMD, SAMD4A, SESN1, SNRK, FMN2, STK11, IGFBP3, SELENOI, TCF12, NAPRT, MAP3K9, SUCO, SCMH1, NAALADL2, PHF14, HERC2, MARCHF7, RPL3, TRERF1, UBE2D2, ACTC1, SENP6, CPQ, HOMER1, MAP3K14, SUFU, SLC1A2, DNAJC3, NPTX2, GALNT10, INTS13, URB1, RAI14, ZNF827, MYMK, IARS1, RFTN1, DISC1, ZNF512B, TRRAP, SFMBT2, DCUN1D4, MTPN, NHSL1, MPP7, EPAS1, EFR3A, KDM1B, PNISR, FDFT1, TGFBR3, SPAG9, CNOT1, SLC39A11, MYO1D, MLIP, MTMR8, HPCAL1, ADGRA3, ANTXR1, PPP3CB, ADGRL3, MAPK1, VLDLR, THADA, BCR, NUP85, MCAM, RNF130, TAMM41, ARHGAP5, SLC22A16, NTRK3, TTC39C, UTRN, RANBP10, HEATR1, RALGAPB, KLHL3, DPY19L4, EBF1, BRWD1, COG6, AGTPBP1, CSRP1, SNTG2, TIMM44, SGCE, MYCBP2, SP3, ATG5, AP1G1, SMYD1, RAB3GAP1, DOCK9, KIF13A, RBM20, REPS1, OIT3, CPEB4, TTLL12, CCDC61, SEC24B, NCAM1, SNX13, ERC1, CTNND2, FHOD3, PPP1R13B, VPS41, CTNNA3, SLC12A4, PCNX1, FAM13B, AHCTF1, C2CD3, DOCK10, TEX14, CLINT1, LAMP2, STK3, AAK1, KIRREL1, IFT122, HMCN1, PRKAR1B, TMEM245, TSPEAR, VPS13A, PPM1B, SLC12A2, URB2, SEC24C, CDC42, DACH2, HECW2, ARHGAP12, DCN, CDC42BPA, MAN2A1, DOCK1, STT3B, DGKI, PAG1, PTGFRN, NBR1, RASAL2, LTBP2, CLEC19A, SETBP1, USP24, MEF2A, PDE5A, FTO, LAS1L, ZBTB20, DVL1, MDGA1, ZBTB10, YWHAZ, TRMT1L, LAMB1, FOLH1, TBC1D22A, MPPED2, ARID1A, OBSCN, HADHB, ANKS1B, DUSP7, STK16, FBXW7, STK39, GRIP2, LANCL2, POLR2E, MTBP, LRRC58, CTIF, LBR, PLEKHM3, SGCD, CAB39L, SOX5, KRR1, ITPR3, PKP4, VCL, MAP3K4, POLR1A, WDR7, CACHD1, GTF2H1, SMARCB1, ALDH1L2, ECHDC1, OTUD7B, ROPN1L, CDK14, NISCH, RBM5, SLC15A4, FOXP1, ZZZ3, MYO7A, SERPINH1, TRAK1, SRGAP1, RPS6KA5, PRKAR1A, XPR1, GPATCH2, JAG2, ATL2, ARMH3, GALNS, ADD3, EPN2, GXYLT1, BEND5, MED12L, OFD1, ARHGAP42, YAP1, TTBK1, CREBBP, FBXL5, KATNA1, PLCD3, PROX1, TENT4A, COBL, PCMT1, ASIC1, CREB5, CTDP1, STAU2, ITGB8, STIM1, MYOM1, AP3S2, GATAD2A, PACS2, CDON, ACSS3, CEP63, CYFIP1, SUGCT, ATP6V1C1, PHKA1, B3GLCT, MTSS1, TLK1, ENOX2, MTMR9, NAMPT, ILDR2, PHLPP2, SPATA20, PLXND1, GOLGB1, IMMP1L, WRAP73, MEF2C, RLF, MON2, DET1, LCOR, DOT1L, PUM1, ZHX3, SLC4A4, CDKAL1, WWP1, PFKFB2, CHD2, DTNA, MAP2K1, WFS1, MAP3K13, SCAF4, TRA2A, ROCK2, ENTREP2, MAPRE1, CBFB, TAX1BP1, SPTB, MAPT, DTWD2, NIN, UCHL3, ST8SIA4, TNIK, CLOCK, ADAM12, FMNL2, GIGYF2, SELENON, NRAP, RALGAPA1, FBXL4, TAF4, PCGF5, COG5, PDZD8, PARD6G, DCAF6, NSMAF, ARHGEF7, PTK7, OGFOD3, INPP4B, MYOM2, AGO3, UVRAG, BANP, AFTPH, C6orf62, AASS, TTLL7, OSTM1, MIB1, ENPP1, CIB2, MAP3K15, EXOC2, SORCS2, UBE2I, FANCM, PREP, SAXO6, ELAVL4, NME7, QRICH1, NSD2, TCIRG1, CCSER2, PRR5, ZFAT, TIA1, TNFRSF1A, JAK2, ATP11A, RNF217, FAM169A, PEPD, PRKD1, LRIG3, ANOS1, CHSY1, NPRL3, SUCLG2, ASXL3, RBM6, TTC7A, RAB31, ZNF516, ZMYND8, SEPTIN8, PHIP, NRP1, CASK, EEA1, FBN2, KATNAL1, KIZ, NR3C1, ABI3BP, UQCC1, B3GALNT2, CFAP418, CDK17, PIP5K1A, SLC60A2, ITGA6, NSD1, ELP3, PRKCE, P4HA1, DOCK11, RSU1, KDM2B, COPS7B, PTP4A2, DCX, LUZP2, UBAC2, TAPT1, ACTN1, HHATL, BMI1, MAP4K4, ATP9A, DAPP1, PPP2R3B, CAP2, INTS8, RREB1, TMEM201, NFATC1, LCLAT1

Column: 12864_2022_8525_MOESM3_ESM.xlsx-D98VSD14-Unnamed_19
Caption: for RNA sequencing after rRNA-depletion and RNase R treatment. For RNA-seq, a total of 1,**3**  Additional file 3: Table S3. The differentially expressed circRNAs
Genes (9): ZBTB10, EXOC6B, OIT3, PPM1A, XPO1, MAPK1, TNRC6A, RBFOX2, UBR5

Column: 12864_2022_8525_MOESM3_ESM.xlsx-D98VSD56-Unnamed_19
Caption: for RNA sequencing after rRNA-depletion and RNase R treatment. For RNA-seq, a total of 1,**3**  Additional file 3: Table S3. The differentially expressed circRNAs
Genes (5): CDK17, EXOC6B, XPR1, CAPZB, RBFOX2
